Paper: PMC4773593
Source: Rummagene, which extracts columns of genes from supplementary tables. Genes are given as human symbols even where the study used another organism, and not in the table's order.

Column: fnmol-09-00015.nxml--Coding
Caption: Table **2**  Top regulated coding and long non-coding transcripts with fold change above 2NR4A3ARCRHOBfam46aEGR1DUSP5KLF10MAP3K14F3
Genes (8): ARC, DUSP5, EGR1, F3, KLF10, MAP3K14, NR4A3, RHOB

Column: Table_2.XLS-coding_RNA-Table_S2_list_of_differentially_expressed_coding_RNAs
Caption: Click here for additional data file
Genes (216): AARS2, ABL2, ADM2, AKTIP, AMD1, AMER1, ANKRD44, ARC, ARG2, ARID3A, ASTN2, ATF1, ATF3, ATF4, ATOSB, AVPI1, B3GNT5, BBIP1, BLOC1S4, BMF, BTG3, C14orf132, C2orf72, C3orf38, CAPRIN2, CASP8AP2, CCNE1, CCNE2, CDC5L, CDK5R1, CENPN, CFAP20DC, CFAP418, CHTF18, CLASP2, CNP, CPT1B, CPT1C, CRISPLD1, CRYZL1, CTSO, DBF4B, DCAF8, DEGS1, DESI1, DHFR, DHRS1, DNAJA2, DNAJB5, DNAJC5, DNM1L, DSN1, DTD2, DUSP5, EAF1, EGR1, F3, FAM161B, FANCM, FBRSL1, FBXO28, FGD6, FGFR1OP2, FGFR3, FOXN2, FUT4, FUT8, GADD45G, GAN, GFER, GLIPR2, GNAI3, GOLGA4, GRIK2, H1-3, H2AC20, H2BC14, H3C3, H3C4, HDAC8, HERC2, HERPUD1, HNRNPA0, HSD11B2, IER5, IFFO1, IL6ST, INTS11, IQCJ-SCHIP1, IRX5, JADE1, KCNG3, KCNT2, KDM5B, KDSR, KGD4, KHDC4, KIF24, KLF10, KYAT3, L3MBTL1, LARP1B, LEPROTL1, LMBR1L, LRFN4, MAP3K14, MARK4, MESD, METTL4, MFAP3L, MFSD2A, MICU3, MIDN, MIER3, MLLT10, MORC3, MRPL52, MTARC1, MXD1, MYADM, NAB1, NADK2, NEIL1, NFAT5, NR4A3, NSRP1, PARD6B, PDE4DIP, PER2, PHF20, PHOSPHO2-KLHL23, PI15, PLAGL2, PMEPA1, PNMA8B, POLR1F, PPOX, PPP1R12B, PPP1R12C, PPP1R15B, PRKAA1, PSD2, PURA, PYGO1, RABGAP1, RARA, RASA4, RBM25, RFK, RHOB, RIGI, RPL11, RTN4R, RUNDC1, SAV1, SCPEP1, SEC14L1, SHLD2, SIMC1, SIRT5, SLC19A2, SLC25A32, SLC31A1, SLC9A5, STK32C, SUMO2, SYBU, TAB2, TBX3, TCF15, TENT5A, TIA1, TIPARP, TMEM74B, TMEM87A, TNFSF4, TP53TG3, TRAPPC13, TRIB3, TRIM52, TRMT5, TUB, TWSG1, TXNDC15, TYW3, UBE2Q2, USP16, USP36, VPS37C, WASHC1, WDR43, XRCC2, ZBTB21, ZBTB39, ZCCHC4, ZCCHC7, ZFPM1, ZFTRAF1, ZKSCAN4, ZNF233, ZNF275, ZNF280B, ZNF317, ZNF322, ZNF382, ZNF395, ZNF416, ZNF547, ZNF562, ZNF628, ZNF692, ZNF761, ZNF805, ZNF91, ZRANB1, ZSCAN18
